Source: Rummagene, which extracts columns of genes from supplementary tables. Genes are given as human symbols even where the study used another organism, and not in the table's order.

Genes (19): IL1B, CLDN1, SLC2A1, CXCL8, IL10, IL6, SLC15A1, IL22, H3-3A, YWHAZ, TNF, FOXP3, ACTB, FABP2, IL1A, TJP1, IL17A, MUC2, TLR4
Column: animals-15-00702.nxml-Table_4-Target_Gene

Paper: PMC11899430
